Paper: PMC10806268 (part 145 of 167)
Source: Rummagene, which extracts columns of genes from supplementary tables. Genes are given as human symbols even where the study used another organism, and not in the table's order.

Column: mmc5.xlsx-h_all_v2022_1_Hs_symbols-Unnamed_876
Genes (183): ABRAXAS1, ALG8, ALKBH7, AP3D1, ARGFX, ARHGEF5, ARR3, ATM, ATP2B3, ATP5MC2, ATP6V0E1, AUP1, BAG3, BARX2, BMPR2, BPIFB1, CACNA1F, CAV1, CCDC88C, CCL19, CCNE1, CD19, CD36, CEACAM1, CHP2, CLDN1, CNOT4, CSRP3, DDR2, DYNLL1, ECSCR, EIF2B4, ELOVL4, FEZF2, FOXH1, FOXP3, FZD8, GFI1B, GFM2, H2AC11, HSP90AA1, IFT20, IL38, IRS2, KCTD6, KRTAP1-3, LAMA2, LCE3A, LIMA1, LRP1, LZTR1, MACO1, MAL, MAP3K13, MAPKAP1, MED28, MGAT5, MN1, MNAT1, MYEF2, MYH10, MYLK3, MYMK, MYO19, MYOD1, NAA60, NASP, NDUFB9, NEIL1, NEU1, NFATC3, NHLH1, NKX3-1, NOL7, NOTCH1, NPLOC4, NPY5R, NTRK2, NTS, NTSR1, OGFOD1, OR6C1, P2RX4, PALS1, PAPPA2, PARL, PARP6, PCDHB15, PCSK6, PDE2A, PDE5A, PDP1, PFKFB2, PIK3CD, PINK1, PLA2G6, PLAC8, PLCG2, PLEKHN1, PLS1, PLXNB1, PNPLA3, PPIP5K1, PRDM1, PRDM14, PRKAA1, PRKCD, PSMA2, PSMB6, PSMD6, PTPRA, PTPRC, PTPRZ1, QKI, RAB3D, RANGAP1, RBM25, RBX1, REEP1, RGS12, RHCG, RIMBP3, RINT1, RIPK2, RORA, RPL11, RPL30, RPS20, RPS28, RYR1, S1PR2, SASH3, SCG2, SCN10A, SEC13, SEMA4C, SEMA6D, SENP2, SHB, SLAIN2, SLC11A1, SLC1A3, SLC43A1, SLC5A5, SLC7A5, SLITRK2, SMAD2, SMC6, SNAPC4, SNX9, SOCS2, SOCS5, SPG21, SPI1, SPMIP6, SRSF5, SST, SYT13, TBX6, TERF1, TGFB2, TLR3, TMED9, TMEM108, TNNI1, TOLLIP, TRIM15, TRPM2, TRPM4, TTLL13, UBA6, UGT1A10, UMODL1, USP11, USP44, USP9X, VPS29, WNT4, XPNPEP1, ZBTB26, ZDHHC11, ZNF148, ZNF630

Column: mmc5.xlsx-h_all_v2022_1_Hs_symbols-Unnamed_877
Genes (185): ACVR2B, AFTPH, AMBRA1, ARHGEF2, ATF4, ATRAID, AXIN1, BEGAIN, BICD1, BLID, BMPR1A, CACNB2, CADM3, CAV3, CBLB, CBLL1, CCDC25, CCKAR, CCL20, CCN3, CCND1, CCNF, CD14, CGGBP1, CHRNA9, CLSPN, CLTCL1, CUL5, DCLK1, DHX29, DPRX, DZIP3, EIF2AK4, EIF2B3, FADD, FAM20C, FBXW5, FUZ, GALNT11, GNPAT, GPHRB, H4C1, HEMK1, HHIP, HSPD1, IL33, IL36RN, IRX4, KCNAB2, KDM4D, KITLG, KRTAP1-1, LAMA3, LBH, LCE3E, LEPROT, LRP8, LSP1, MAGEE1, MBD2, MED24, MIIP, MINDY4, MNAT1, MNDA, MOBP, MS4A1, MS4A4A, MVB12B, MYG1, MYO18B, MYOG, NCK2, NCKIPSD, NDUFB10, NDUFS2, NFATC4, NHLH2, NODAL, NOL3, NOTCH1, NR1D1, NR2F1, NR4A2, NSMCE4A, NTF3, NTRK3, NTSR1, NUMA1, OGN, OR56A5, OR6C75, P2RX5, PCDHB13, PDE3A, PDPK1, PERP, PFN1, PGLYRP1, PHACTR4, PICK1, PIK3CG, PLA2G10, PLEC, PLS3, PLXNB3, PPP2R5A, PPP2R5B, PROS1, PSMA3, PSMB7, PSRC1, PTGES, PTPRJ, PTX3, PYGO2, QRICH2, RAB7A, RADX, RAP1A, RASSF5, RIN3, ROBO2, RORB, RPL27A, RPL37, RPS21, RPS29, RSPH1, RYR2, SCARA3, SCARB2, SCNN1A, SEC16B, SELENOT, SEMA4A, SERPINE1, SF1, SFPQ, SFTPA1, SHLD2, SHROOM3, SLAMF1, SLC22A16, SLC25A16, SLC35H1, SLC38A2, SLC4A3, SLC6A1, SMAD3, SMO, SOCS6, SOD2, SOX17, SPINK8, SPN, STAC, STX17, SULT1A2, SYNDIG1, TACSTD2, TBC1D17, TERF2, TESC, TET1, TGFB3, THOC1, TLCD2, TLR4, TNIP2, TNKS, TNNI3, TOP6BL, TRERF1, TRIM46, UBL5, UGT1A8, ULK2, USP42, USP9X, VAMP8, WNT3A, ZBTB7B, ZFHX3, ZNF286A

Column: mmc5.xlsx-h_all_v2022_1_Hs_symbols-Unnamed_878
Genes (183): ACD, ACSL5, ACSS1, ACVR2A, AKIRIN2, ANGPT4, APLN, APOA1, ASAP1, ATP2B4, ATP5F1A, ATXN2, B3GNT5, BAG6, BAX, BCL2, BCL6, BECN1, BEST2, BMPR1B, BPY2, BTG2, CABP2, CABS1, CACNB4, CAMP, CASP3, CASTOR1, CBLB, CBLN1, CCDC146, CCL21, CCL23, CCR2, CD19, CD99, CH25H, CLOCK, COASY, CTNNBIP1, CTSA, DCAF1, DUXA, EIF2B2, EXOSC3, F8A1, FBXW7, FGF23, FXYD2, FZD4, GPR65, GRTP1, GULP1, GZF1, H2AC7, HAP1, IL36A, ING5, KBTBD8, KCNG4, KLF4, KRT73, KRTAP9-9, LAMA5, LGI1, LTA, MAGED1, MARCHF1, MAX, MBTD1, MBTPS2, MCOLN3, MIER1, MMS19, MNDA, MNT, MOV10L1, MYOG, N4BP1, NASP, NBN, NDFIP2, NDUFC1, NDUFS3, NFE2, NKX2-2, NONO, NOTCH2, NR4A2, NTF4, OMP, OR4X1, OR6C76, OTUD5, OTUD7B, P2RX7, PARP9, PCK1, PCYOX1L, PCYT1B, PDE3B, PFN2, PHF10, PI4KA, PLK1, PLXNB1, PML, PPP1CC, PRKAA2, PRKCE, PRNP, PSMA4, PSRC1, PTPRC, PVALB, RAB23, RAB3D, RAP1B, RBBP6, RBM10, RC3H2, REC8, RIOK3, ROCK1, ROM1, ROR1, RORC, RPL28, RPLP1, RPS23, RUNX1, RYR3, SAPCD2, SCNN1B, SCRT2, SELE, SERPINB2, SETD6, SFRP1, SHANK3, SHH, SKIC8, SLAMF9, SLC1A4, SLC8A3, SLC8B1, SMAD3, SMAD4, SMO, SMOC2, SNAP25, SORL1, SOX1, SP6, SPG11, SPTA1, STING1, SULT1A1, SYNPO2L, TELO2, TERT, TGFB2, TGFBR1, THAP9, TMEM138, TNF, TNN, TNNT2, TRA2B, TRIAP1, TRIM41, TYW1B, UBE2Z, UGT1A7, ULK1, USP48, VPS18, WNT3A, YJU2, ZFP36L1, ZFP37, ZNF287, ZNRF3

Column: mmc5.xlsx-h_all_v2022_1_Hs_symbols-Unnamed_879
Genes (177): ABCB1, ACAD11, ACTN1, ACVR1, ADAMTS2, ADAMTS9, ANKFY1, AP3B1, APOA2, ARRB2, ASCC2, ASIC3, ATF4, ATP2A1, ATP2B4, ATP5PB, BCL2A1, BHLHE40, BMPR2, BPI, C1orf35, CAB39, CAMSAP3, CAPN1, CBLN1, CCL22, CD200, CD4, CDC40, CDY1, CGNL1, CHST15, CXCR4, DYSF, EIF2B5, F2RL3, FERMT1, FGF23, FKBPL, FXYD1, FXYD5, FZD7, GHRL, GRAMD1C, H2BC26, H4C4, HDGFL3, IL37, INHBE, KAT8, KDM3A, KIF20B, KLHL21, KLHL24, KRT5, KRTAP4-6, LAMB1, LARGE1, LHX3, LIME1, LRFN1, LTF, MAZ, MIDN, MIF, MPG, MRPL17, MRPL43, MS4A1, MUC6, MYO3A, NAV3, NDUFC2, NDUFS4, NECTIN1, NEUROG3, NFE2L2, NKX3-1, NOM1, NOS3, NOTCH3, NR4A3, NTRK1, NUCLEOLIN, OAS1, OPHN1, OR6C70, OSTC, OTULIN, P2RY1, PAF1, PALB2, PARD3, PCM1, PDE4A, PDGFA, PDHX, PER2, PI4KB, PKIA, PMPCB, POLR3B, POU4F1, PPP1R12A, PPP2R3C, PPP3CA, PREPL, PSMA5, PSMB8, PSMD4, PTPN2, PTPRJ, RAB35, RAE1, RAP1GDS1, RBM3, RNF103, ROR2, RP2, RPA2, RPL29, RPS24, RPS6KA1, S100A6, SCNN1D, SEMG1, SFRP2, SH3BGRL, SHMT1, SLC1A5, SLC22A16, SLC2A10, SLC6A3, SLC8B1, SLC9A1, SLK, SMAD5, SNCA, SNX4, SOX2, SOX9, SPDYE3, SRSF1, STAT1, SULT1A3, SYNDIG1, TAF7L, TAOK2, TFAP4, TFPI2, TGFBR2, TH, THAP1, THOC6, TMEM135, TNFAIP3, TNFRSF11A, TNFRSF11B, TNFSF18, TNMD, TP53, TP63, TPST2, TRAF7, TRPV2, UBE3A, UBE3C, UBL4A, UBQLN3, UGT1A9, USP10, WIPI1, WNT10A, XCL1, ZBTB7B, ZFPL1, ZNF304

Column: mmc5.xlsx-h_all_v2022_1_Hs_symbols-Unnamed_880
Genes (182): ABCG5, ACTL6B, ADAM12, ADAM19, ADAMTS1, ADIPOQ, ADIPOR1, AJUBA, ALS2, APOA4, ARHGEF5, ATAT1, ATG10, ATM, BCL2L1, BORCS6, BRWD1, BYSL, CAPNS1, CARTPT, CAV1, CCL23, CCNG1, CD22, CDC20, CHCHD3, CHMP5, CLEC7A, CNOT2, CSMD1, CWC15, CXCL9, DCHS1, DDR2, DDX19A, DUOXA2, E2F8, ECSCR, EIF2S2, FEZF2, FZD8, GATAD2A, H4C6, HAP1, HCN3, HERPUD1, HMGN5, IL20RB, IL36B, ING2, JAM2, KCNB2, KDM4D, KMT2C, KPNA5, KRTAP2-1, LACRT, LAMB2, LGR5, MAG, MED10, MPL, MPV17L2, MPZL1, MRTO4, NASP, NAV1, NCK1, NDEL1, NDFIP1, NDUFS1, NDUFS5, NFIB, NKX6-1, NMI, NOTCH4, NPEPPS, NPPA, NR2F2, NSUN3, NTRK2, NUMBL, OFD1, OPHN1, OPRK1, OR4N2, OR5T3, P2RY6, PAK2, PARP14, PAX1, PAX8, PDE2A, PDE4B, PDGFB, PDIA4, PDZK1, PHB1, PIAS1, PICALM, PIM3, PIP4K2A, PIP5K1C, POPDC2, POU4F2, PPARA, PPP3CB, PREX2, PRKAA1, PRKAG3, PRPH, PRSS22, PSMA6, PSMB4, PSTPIP1, PTPRK, RAB6B, RARA, RASSF2, RBM4, RGMA, RIPK1, ROGDI, RPL23, RPL24, RPL31, RPS25, RPS3, RPS6KA3, RXRA, SCGB3A1, SCNN1G, SEMA6D, SERPINE3, SHQ1, SLA2, SLC18A1, SLC1A6, SLC22A23, SLC26A4, SLC2A4, SLC44A4, SLC6A4, SLF2, SMAD6, SMAD9, SMARCA1, SNX1, SNX4, SOS1, SOX3, SP1, SPDYE2, SPIN2A, SPOCD1, SRC, STC1, STMN3, SULT1C3, SULT2B1, SYNJ1, TAPBPL, TBX20, TENT4B, THADA, TNFRSF1A, TPM1, TPST1, TRIM24, TRIM72, TRPM8, TSPO, UBTF, USP18, USP48, USP9Y, UXS1, VPS11, WDR24, ZNF2, ZNF512B, ZNF529

Column: mmc5.xlsx-h_all_v2022_1_Hs_symbols-Unnamed_881
Genes (180): ABCG8, ACTN4, ADAMTS12, AFTPH, AGBL4, AGGF1, ALS2, AMFR, ANKRD53, AP2A1, ASIC1, ATP4A, ATP6V1D, AXIN1, BAG4, BIRC7, BLOC1S4, BMP4, BRSK2, CAAP1, CARTPT, CASP1, CASS4, CAV1, CAV3, CCDC186, CCKBR, CCL2, CCL24, CCNG2, CD47, CDC7, CENPT, CFAP91, CLDN1, CLEC6A, CLRN2, CPSF4L, CUL4B, CUZD1, CXCR4, DCAF1, DGAT1, DGAT2, DPH6, DYNC2LI1, ELOVL4, FAR1, FBXL12, FGFRL1, FZD7, GAL3ST1, GBF1, H4C12, ICAM1, IL36G, INA, KCNH7, KIF18A, LAMB3, LCE5A, LEF1, LHX5, LY9, MAF, MAOB, MCL1, MCTP1, MITF, MPO, MRPS14, MYO1B, MYOCD, NCKIPSD, NDUFS2, NDUFS8, NEDD4, NFIC, NME2, NOG, NOTCH1, NPAS1, NPPB, NTM, NTRK3, NTS, NUBP1, NUCLEOLIN, OPRD1, OPRM1, OR4K2, OR5T1, ORAI3, P4HB, PAF1, PAX2, PDE4B, PDE4D, PDLIM7, PDZK1, PERP, PEX5L, PGAM4, PIAS2, PIK3CA, PITPNA, PKD2L1, PML, PPARG, PPFIA1, PPP3CB, PRKAA2, PRMT6, PRMT7, PSMA7, PSMB9, PTDSS1, PTDSS2, PTPRM, RAB8B, RARG, RBMS1, RELN, RGN, RHBDD1, RNF125, RPL26, RPL32, RPS26, RPS7, RPUSD4, RUVBL1, RXRB, SCN1A, SELENOS, SFMBT2, SHH, SHMT2, SHTN1, SLC1A7, SLC22A13, SLC8A1, SLF1, SLN, SMARCA2, SMIM22, SMOC2, SNX2, SNX6, SOCS2, SORT1, SOX4, SP100, SPRTN, SRCIN1, SRF, SULT2A1, SUPT7L, SYNJ2BP, TEFM, TFDP1, TH, THRB, TMEM14C, TNFSF12, TNFSF14, TNXB, TRAF6, TRIM27, UBE2O, UCP2, UGT1A4, VAC14, VPS35, WIZ, WNT4, ZC3H12A, ZNF3, ZNF30, ZNF490

Column: mmc5.xlsx-h_all_v2022_1_Hs_symbols-Unnamed_882
Genes (180): ABCG1, ACCS, ACP4, ACTG2, ACVRL1, ADAM15, ALKBH7, ARNT2, ASCL1, ATF7IP2, ATG2B, ATM, ATP2A2, ATP4B, AUP1, AXIN2, BAG3, BCL2L2, BRAF, C6orf120, CACNA1I, CALM1, CALR, CAPN3, CCDC92, CCL25, CCL3, CCL3L3, CCNH, CCRL2, CD180, CD9, CDC73, CDHR5, CDS2, CFLAR, CHMP1A, CLDN1, CLEC6A, CNOT9, DCUN1D5, DDHD1, DDI2, DDR2, DDRGK1, DDX4, DRG1, DYNC2I2, E2F6, EHMT1, ELP6, FAM20A, FAM50A, FZD7, GSDMD, H4C11, H4C3, HDAC4, HLTF, IL1RN, IMPACT, INPP5K, IP6K1, KCNK5, LAMC1, LCE1E, LRRC4C, MAD1L1, MAFG, MAN2B1, MCM2, MCU, MMGT1, MNS1, MPIG6B, MPV17, MSH2, MTFP1, NAE1, NBN, NCKAP5L, NCOA5, NDE1, NDUFS3, NFIL3, NLRP9, NODAL, NPAT, NPY, NUMA1, OGT, OPRK1, OR4D10, OR4Q2, OSBP, PAPPA, PARP14, PAX3, PBX1, PDE4D, PDE6G, PDGFRB, PEBP1, PIK3CB, PITHD1, PKIB, PKLR, PLA2G6, PPP1R15B, PRAMEF11, PRKAR1B, PRKCI, PRMT6, PSD, PSMB10, PTPRN, RAB33B, RAB6A, RAC1, RARRES2, RBMS2, RIF1, RITA1, RPL14, RPL34, RPS15, RPS27, RPS3, RXRG, S100P, S1PR2, SCN1B, SECISBP2, SEMA4A, SEMG2, SEPTIN2, SETSIP, SGPP1, SHANK3, SLC25A14, SLC9A1, SMYD3, SNTB2, SOX5, SOX9, SPARC, SPDYE21, SPRY4, SRSF1, SRSF6, SS18L2, SSH1, STC2, STK11, STMP1, STYXL1, TALDO1, TARS2, TBPL1, TFDP2, THY1, TIE1, TLR9, TMBIM1, TMEM127, TNFSF11, TNFSF13, TNFSF9, TNMD, TP53, TRAPPC4, TRIM41, UGCG, UGGT1, UGT1A1, VTA1, WNK1, XPO4, ZNF398, ZNF8

Column: mmc5.xlsx-h_all_v2022_1_Hs_symbols-Unnamed_883
Genes (180): ACVR2B, ADAM9, AFDN, ALDH1A2, ANLN, APH1B, ARK2C, ARMCX3, ATM, ATOH1, ATP5MC1, ATP5MC3, BAIAP2L2, BAP1, BCAS3, BMP7, BRSK2, CACNA1H, CACNA2D4, CAMLG, CAPN6, CCDC88A, CCL4, CCN3, CCNB2, CCNF, CD1A, CD28, CDC27, CDK1, CLDN22, CLIC3, CLOCK, CNBP, COL18A1, CORO6, CREB3L2, CXCL6, CYP4F12, DEFB103A, DIRAS2, DISP1, DNAJC17, DTNBP1, DYNC1H1, FAIM, FEZ1, FGF18, FZD9, GADD45GIP1, GPR61, GPR68, GPRASP3, GRPEL1, H2AB2, H4C3, IFT25, IL2, INAVA, KLF7, LAMC2, LAMTOR1, LPCAT1, LY75, MACROH2A1, MAGEE1, MAK, MAP1A, MAP2K4, MAPKAP1, MCEE, MDK, MECP2, MRE11, MSH3, NAA16, NDUFS4, NDUFV1, NFIX, NHEJ1, NHERF1, NIN, NLRP10, NLRP2, NOD2, NOS1, NPPC, NPR1, NTSR1, OR13A1, OR4D9, OR4K13, OSM, PAFAH1B1, PAIP2, PAX4, PBX2, PDE3B, PDE6H, PDE9A, PGAP4, PHLDA2, PIK3CG, PKM, PKN1, PLA2G12A, PLEKHJ1, POLR2J3, PPARG, PPT1, PRAMEF6, PRKN, PSEN1, PSMB1, PSMC1, PTPN7, PTPRN2, RAB11A, RAD23A, RAF1, RB1, RBMY1A1, RGS7, RHPN2, RNF135, RNF144A, RNF185, RNF34, RPL35A, RPS20, RPS27A, RPS6, RTN4, RXRA, SALL1, SCN2A, SEPTIN4, SFRP1, SHFL, SHH, SIAH2, SIGIRR, SLC3A1, SLC4A4, SLC9A1, SMARCA4, SNCAIP, SORL1, SOX10, SOX17, SOX9, SPATA6, SPDYE5, SPI1, SPON2, STX1A, SYAP1, SYT7, TAFAZZIN, TASL, TGFA, TIAM1, TM7SF3, TNF, TNFRSF11B, TNFSF9, TP63, TPD52L1, TRA2B, TRIB3, TRIM41, UGT1A3, UMOD, USP14, USP30, VPS25, VPS54, VSIR, ZFP36L1, ZNF624

Column: mmc5.xlsx-h_all_v2022_1_Hs_symbols-Unnamed_884
Genes (183): ABCC1, ABCC8, ABHD1, ACKR4, ACSBG2, ACTN2, ADGRB3, ADIPOQ, AP1AR, AR, ASIC5, ATP5F1A, ATP6V1H, ATP8B4, BAZ1B, BCAR3, BMERB1, BMP2, BMP7, BNIP1, BOK, C18orf32, C3, CACNA1G, CAPZB, CCDC47, CCL5, CCNA2, CCT6A, CD164, CD63, CD80, CD83, CDK5RAP3, CLDN18, CLEC4D, CNOT2, CNTN5, CTBP1, CUBN, CXCL11, CYRIB, DCAF16, DCUN1D1, DRG1, ECSCR, ENC1, ENPP2, FBXW5, FOXO4, FUZ, GDF5, GDF6, GPRASP3, H2AB1, H2AB2, H4C8, HESX1, HMGA2, IL20, IZUMO1R, KIF20B, KLHL22, KRT26, LMO4, LPXN, LRRC8D, LYN, MAPT, MARK4, MAX, MBL2, MBOAT7, MCMBP, MCUB, MDM2, MED12, MELK, MICAL1, MRPS25, MSH4, MST1, NAT10, NDNF, NDUFS4, NEURL1, NFKB1, NHERF1, NKX2-1, NMI, NOD2, NPPA, NPY5R, NR1H2, NR4A2, NRARP, NUP62CL, OPRK1, OR4K17, OR5H6, OXCT1, OXT, P4HTM, PANK1, PAX2, PAX5, PBRM1, PBX3, PCGF5, PDGFD, PHAX, PIN1, PKD2L1, PLA2G6, PLXNA3, POLR1E, POU4F2, PPARD, PRKAG1, PRKCD, PRKCQ, PSEN2, PTPRS, RAB14, RAD23B, RANBP2, RBAK, RILP, RIMS2, RNF111, RNF126, RNF40, RPL10A, RPL36AL, RPS28, RPS6KA2, RRM2B, RTKN, RUNX1, SATB1, SCN2B, SCN5A, SET, SFTPA2, SFTPD, SIGIRR, SIRT6, SLC25A19, SLC25A33, SLC34A1, SLC3A2, SMARCB1, SMURF1, SMURF2, SNX9, SOAT2, SOCS6, SOX10, SOX11, SPAG6, SPN, SRC, STAT3, STRA6, SYNGR1, TCP11L1, TGFB1, TLR8, TMUB1, TNFRSF14, TNS4, TOP1, TRIM11, TTN, UBQLN4, UNC5C, USP14, USP8, VMA22, YBX1, ZNF22, ZNF319, ZNF598

Column: mmc5.xlsx-h_all_v2022_1_Hs_symbols-Unnamed_885
Genes (178): ACKR4, ACTN4, ACTR5, ACVR1B, ADGRV1, AGBL4, AJUBA, AKNA, AKR1C3, ALDH5A1, APPL2, ASNS, ATP2B1, ATP6V1E2, BAIAP3, BCOR, CA1, CAMK2N2, CAPRIN2, CARD9, CASP1, CCAR2, CCL8, CCSER2, CD1D, CD46, CD80, CD86, CDK11B, CDKL1, CDON, CEP295, CEP85, CHMP6, CNOT3, COPS2, COPS7A, CRLS1, CXCL5, DENND1A, DNAJA4, DOK3, DPYSL5, ECRG4, EDEM1, EIF1AY, ELP1, ERRFI1, FAM111A, FAM161A, FGF16, FOXH1, FTMT, GALR2, GJC2, GPRASP3, GPT2, GRIPAP1, H2AB1, H3C12, H4C2, HJURP, IFNE, IL22, IL26, KEAP1, KRT10, LATS1, LBH, LCP1, LMO3, LYPD5, LZTFL1, MAZ, MBP, MDM4, MED1, MINK1, MMP2, MSH5, MST1R, NCK2, NDUFS5, NEFL, NFKB2, NLRP12, NPY5R, NR2E1, NR4A2, NSMAF, NUDT12, NUP155, OLFM2, OPRK1, OR4N2, OR4N5, OR52E1, OSBP, OXT, P2RX4, PAX6, PCF11, PCP4, PDGFB, PDGFRL, PEX1, PINK1, PKD1, PLEKHA1, PLK1, PNN, POPDC3, PPIA, PPP1R2C, PPP1R9A, PRAMEF7, PRKACA, PRKAR1A, PSMC2, PSPC1, PUDP, PVR, RAB11FIP3, RAB23, RANGAP1, RAP1A, RBM15, RBX1, RHOT2, RIPK2, RNF5, RPL37, RPS29, RPS6KB1, SAG, SCARA3, SCN10A, SCN3A, SEPTIN2, SFRP1, SFRP2, SH2D1A, SLC18A2, SLC25A39, SLC4A1, SMARCA2, SOAT1, SOCS1, SOX11, SP1, SPARC, SRC, STAT5B, STX17, SUDS3, SUV39H1, SYVN1, TCF7L2, TESMIN, TGFB2, TM4SF5, TMUB1, TNFRSF11B, TNFRSF14, TNKS2, TOP2A, TP63, TRAF2, TUFT1, UPK3A, USP8, USP9X, VPS13C, YTHDF2, ZDHHC4, ZNF354A, ZNF471, ZNF830

Column: mmc5.xlsx-h_all_v2022_1_Hs_symbols-Unnamed_886
Genes (178): ACTR6, ADAMTS12, ARHGAP10, ASS1, ATAD5, ATP1A1, ATP2B4, ATP5MC1, ATP6V0A2, BMI1, BTK, C1QA, CA2, CACNA1I, CALM2, CALR, CAPN2, CASP8, CCDC181, CCDC88C, CCL19, CD1B, CD2, CD33, CD86, CDK5R2, CERS5, CFLAR, CNOT4, CNOT9, CORO1B, CPEB1, CROT, CUL7, DDHD1, DEPTOR, DHH, DMRTC2, DOCK10, DPYSL5, EBF4, EPN3, EQTN, FA2H, FADD, FRMD5, FXR1, GNE, GNPAT, GORASP1, GPHRB, H4C5, HAMP, HAUS7, HIF1AN, HRH4, IL21, IL23A, IL33R, IRX4, ISG15, ITCH, KAT8, KATNAL2, KLC4, KRT20, KRT3, LATS1, LEP, MAN2A2, MARF1, MBD2, MC1R, MCU, MECP2, MFSD2A, MMP7, MPC1, MRPS35, MT3, NDFIP1, NDUFS6, NECTIN1, NEDD9, NEK2, NEURL4, NFE2, NFKBIA, NOS1AP, NOX4, NRP2, NSF, NT5E, OGT, OPRK1, OPRM1, OR11G2, OR4K2, OR5H2, OTC, OXTR, P2RX7, PCDHB16, PDE5A, PDGFRB, PEX6, PHF10, PKD2, PODXL, PRAMEF25, PRCP, PRELID1, PRKAG3, PRKAR1B, PRKCE, PRKCZ, PROK1, PSMB2, PSMC3, PSMD12, RAB6B, RAB7B, RAP1B, RAPGEF6, RIPK2, RORA, RPL37A, RRBP1, RRM1, RUNX3, SBF1, SCN4A, SCNN1A, SCX, SEMA4A, SFRP2, SFXN1, SHANK1, SLAMF1, SLC4A2, SLIT2, SMARCA4, SMARCC1, SNPH, SORL1, SOX15, SP3, SPDYE14, SPOUT1, SRF, SRI, SSH2, STAT6, SYAP1, SYNDIG1, SYTL2, SYVN1, TAC1, TAOK2, TDRD12, TEX10, TGFBR1, TICRR, TLK1, TMEM100, TMEM38B, TP53, TRAF6, TRAPPC9, TREM2, TULP1, USF1, USP9Y, WBP1L, WNT5B, XCL1, YBX3, ZNF219

Column: mmc5.xlsx-h_all_v2022_1_Hs_symbols-Unnamed_887
Genes (176): ACTA1, ACTN4, ADTRP, AIFM1, ANKS1B, ATG12, ATRX, AXIN1, BAG6, BCAR3, BOK, BRAF, CA3, CABP2, CACNA1H, CALR, CARD11, CBFB, CBL, CCL21, CD1C, CDK5RAP2, CER1, CHRNA6, CPZ, CRIM1, CUL4B, CWC25, CX3CL1, CYRIB, DDR2, DDRGK1, DERL3, DMRTC1, DNAH3, DSN1, EIF2AK4, ENC1, EPPK1, FADD, FNBP1L, GCC2, GGTLC2, GHRL, GPRASP3, GPRIN1, H4C11, H4C13, HDAC3, HYAL3, IL24, JADE1, JMJD4, KCNK6, KYNU, LFNG, MAN2C1, MAPK11, MARCHF7, MDK, MEF2A, MEF2C, MMP9, MTCP1, MYOCD, NBAS, NCR1, NDUFS8, NECTIN2, NEUROD1, NFKBIB, NKX3-2, NOTCH1, NPLOC4, NRP1, NTF3, NUAK1, OGG1, OPRM1, OR11H7, OR4K5, OR4Q2, ORMDL3, OSBP, OSMR, OTUD4, OXCT1, P2RX1, P2RY1, PAX7, PDHA1, PEX7, PHF10, PITPNM3, PLA2G1B, PLPP5, PMS1, PPARG, PPHLN1, PPP1R14D, PPP3CA, PRDX1, PRKCG, PRKDC, PRR7, PSMB3, PSMC4, PUM1, RAB40C, RAB43, RAP2B, RASD1, RBBP4, RBM4, RGN, RHOF, RIMS3, RIOK3, RNF6, RNFT2, ROCK2, RPL3, RPL38, RPS23, RRM2, SAPCD2, SARAF, SARS1, SCIN, SCN4B, SCNN1B, SCYL2, SERPINB3, SETMAR, SFRP1, SFRP4, SHH, SLC5A1, SMARCB1, SMPD1, SMPD3, SNU13, SOX12, SOX17, SP100, SPATC1L, SPIN2B, SPOCK3, SPRY4, SPX, SREBF1, ST8SIA2, STIL, TACR2, TCAF1, TDG, TERF2IP, TGM1, TMEM33, TNR, TPO, TRIM14, TRPC5, TULP3, UBA3, UBE2J2, USF2, USP26, VPS37C, VTCN1, WDPCP, WNT4, YTHDC1, ZFP36L2, ZMIZ1, ZNF492

Column: mmc5.xlsx-h_all_v2022_1_Hs_symbols-Unnamed_888
Genes (179): ABHD14B, ACSS1, ADAM17, ADIPOQ, AIDA, AIM2, ANAPC1, ARID4A, ATL1, ATP1A2, ATP6V0D1, ATP6V1H, ATP7A, ATXN2, BAD, BBS1, BCL11B, BORCS8-MEF2B, BTRC, CA4, CABP4, CACNA1G, CAMKK1, CCDC88A, CCDC90B, CCN6, CCNE2, CD1D, CD36, CD81, CD86, CDK10, CDKL3, CEACAM1, CEP57, CFHR5, CLEC4G, CNOT9, CUL4A, CXCL11, DEDD, DMRTB1, DNAJC10, DOT1L, DST, ELOVL3, ENPP1, FAM110A, FAM20B, FBXL20, FBXW7, FZD1, GAS7, GDF5, GPRC5B, GRHL2, GSTO1, GTF2E2, H4C14, HAP1, HIF3A, HSBP1L1, IL25, IL36R, ILRUN, IMPACT, INO80D, IPO13, ITCH, KAT2B, KCTD10, KHDC1, KIF27, KLK12, KNSTRN, LANCL2, LGALS3, LIPT1, LNPK, MAGEL2, MAN2A1, MECP2, MED1, MED24, MEF2C, MEFV, MIDN, MMP12, MST1R, MTDH, MUSK, MYLK3, NDUFV2, NEK1, NEUROD2, NFRKB, NINJ1, NLGN3, NOTCH3, NR2C2, NR2E1, NSD3, NSUN2, NTSR1, NUCB2, OPA1, OR11H4, OR2H2, OR4K13, OSM, OTC, OXT, P2RX3, P2RY2, PAK1, PALB2, PAX9, PCBP2, PDE9A, PEX10, PLA2G5, PLXNA3, PPARD, PRDM1, PRKACB, PRKAR2A, PSMB4, PSMC5, PTGES2, PTPRA, PTPRK, PXN, RELA, RND2, RNF185, RNF31, RPL39, RPL4, RTKN, SCN5A, SCRN1, SEC61A2, SELENOS, SERPINB4, SERPINF1, SFRP1, SFRP5, SIRT6, SLC5A2, SLIT2, SMARCC1, SMO, SNCA, SP1, SPARC, SREBF2, SRRT, SST, STK11, STRA6, TDO2, THOC6, TMT1A, TNFRSF18, TNFSF10, TOP2B, TRAPPC10, TRPM4, TRPV4, TSC1, TWIST1, UNK, UPF3B, URI1, VDR, WDR24, ZBP1, ZBTB2, ZNF311

Column: mmc5.xlsx-h_all_v2022_1_Hs_symbols-Unnamed_889
Genes (177): ADAM21, ADAMTS13, ADPGK, AIF1L, AKAP4, ALKBH5, ANO1, APLN, ARHGEF2, ASH1L, ATCAY, ATP1A3, BARD1, CADM3, CALR, CAMK2A, CARMIL1, CAV1, CCDC120, CCL2, CCL3, CCL5, CD151, CD1E, CD27, CD33, CD84, CEP290, CNOT12, COPS7B, CUL3, DAZ3, DCUN1D5, DEF6, DERL2, DMRTA2, EED, ENPP3, EPB41L4B, ERGIC3, ETAA1, FAM53B, FZD3, FZD4, GAB2, GNB4, GOLPH3L, GPATCH3, GPR61, GUF1, H3C4, H4C9, HAP1, HPDL, IFT88, IKBKG, IL26, IL36R, IRF8, ITIH5, JAM3, KRT16, LAX1, LGR4, LHX1, LHX2, LRAT, LYZ, MAGED1, MAN2B1, MAP1LC3C, MAP3K5, MAPK1, MCCC1, MED1, MEF2C, MEF2D, MEGF10, METTL13, MEX3C, MLST8, MMP14, MRPL14, MTHFD1, MVK, MYO3A, NDEL1, NDUFV3, NEK2, NEMF, NEUROG1, NFYA, NIBAN2, NKX1-1, NOP2, NOTCH4, NR0B1, NR4A2, NUMA1, OR4K17, OR51G1, OR5AU1, OTX2, OXCT1, OXTR, P2RX4, P2RX7, P4HB, PALS1, PBX1, PCM1, PDGFB, PDPK1, PDYN, PEX12, PHF7, PJA2, PLA2G12B, PLAUR, PPP3CA, PRC1, PRKAR2B, PTCH1, PXN, RBBP5, RHOU, RPL41, RPL5, RPP25, RSAD2, SASH3, SCN7A, SCNN1G, SCYL2, SFRP2, SH3BP5, SIM1, SKI, SLC17A7, SLC39A13, SMARCC2, SOX1, SP2, SPAST, SPATC1L, SPI1, SPINK9, SPOP, STAT3, STK10, STN1, STX4, SYT17, TACR1, TCTN1, TENM3, TGFB1, TMEM179B, TNF, TPBG, TPGS1, TRAF6, TRPA1, TSC2, UPF1, UPF3A, UTP14C, VEGFA, VPS51, WNK4, WNT3A, XCL1, XYLB, YTHDF1, ZBTB21, ZFAT, ZNF75D

Column: mmc5.xlsx-h_all_v2022_1_Hs_symbols-Unnamed_890
Genes (180): ABHD17C, ACVR1, ACVR2A, ADAM20, ANGEL2, AREL1, ARHGEF2, ATG13, ATP2B4, ATP5MC2, ATP8A2, ATRX, AXIN1, AXL, BBS2, BID, BMP2, BMP4, C2CD2L, C3, CA5A, CAAP1, CALCOCO1, CALM3, CAMK2B, CAPRIN1, CASP3, CAV3, CBR4, CCL19, CCL5, CD101, CD2, CD200, CD4, CD6, CD68, CDK5R1, CHRNA10, CMTM6, CPNE6, CRADD, CSNK1G1, CUL2, CUL3, CUL4A, CX3CL1, DAZ2, DEFB104B, DGAT2, DMRTA1, DNAL1, DRG1, ENAH, FEM1C, FERMT1, FIS1, FKBP10, FXR2, GADD45B, GDPD2, GFM1, GHRL, GPRC5B, HES6, HM13, HOMER3, IL18R1, IL23A, IL27RA, IL3, ITCH, KCNK17, KCNQ4, KIF21A, LCE1A, LEF1, LIF, LRRC8D, LY6K, MACO1, MAP3K5, MAPK3, MAPK8IP1, MARS1, MEF2D, MEIS2, MFAP4, MRPS26, MTIF2, MTMR3, MUC1, MYO5A, NDEL1, NDNF, NEK3, NEURL1, NFATC1, NFE2L2, NFYB, NPAS2, NPHS1, NSG2, OOEP, OR11H2, OR4M2, OR4N5, ORC2, OXCT1, OXSR1, OXT, P2RX1, P2RX5, P4HB, PAK2, PBK, PBX2, PDCD2, PDCD5, PDHA2, PDLIM2, PEX13, PHAF1, PHLDB2, PLCB2, PLEKHN1, PPHLN1, PRDM12, PTPRD, PURA, RBM3, RET, RIN2, RMI1, RPL36A, RPL7, SAP30, SCG5, SCN8A, SEC14L1, SELE, SFRP2, SHANK3, SHB, SHMT2, SIX1, SKI, SMARCD1, SNX25, SOD1, SOX2, SP3, SPATA2, SPHK1, SPINT1, SQLE, ST6GALNAC6, STAT5A, STX1A, STXBP1, SYNJ2BP, SYT8, TACR3, TCL1A, TH, TNFAIP3, TOLLIP, TRAF7, TRIML1, TRIP6, TRMT10C, TSG101, UCK1, USH2A, VGF, WNK3, YBX3, YJU2, YTHDF1, ZNF304

Column: mmc5.xlsx-h_all_v2022_1_Hs_symbols-Unnamed_891
Genes (180): ACBD7, ACVRL1, ADAM18, ADAMTS12, AGAP9, AP1S2, ASCL5, ATAD5, ATRAID, AXIN2, BCKDHB, BCL2L1, BECN2, BLK, BMP15, BMP2, BMP4, BRSK2, CAMK2A, CAMK2B, CASP10, CCL21, CCL8, CCZ1, CD3D, CD84, CDC50A, CDK1, CIITA, CLRN1, CUL1, CUL3, CXCL12, DDIT4, DDX21, DEFB106B, DMRTC2, DOCK10, FAT4, GDF15, GHRL, GPR143, HDAC7, HESX1, HOMER2, HYCC1, IL34, INO80, INPP5K, IRF7, JAM2, KANSL2, KIF16B, KITLG, KLHL21, KRT14, LACRT, LGALS12, LIME1, LIMS1, LMBR1L, LRAT, MACROH2A2, MAD1L1, MAGED1, MAPKAPK2, MAPKAPK5, MEIS1, MFSD2A, MGAT3, MPP1, MRPL23, MRPS24, MTRFR, MYLK, MYLK2, MYO1F, MYOCD, NEUROG1, NEUROG2, NFATC2, NFKB1, NFYC, NPAT, NPM1, NUDT12, NUP93, OAS1, OR11H7, OR4F6, OR51B4, OVOL1, OXT, OXTR, P2RX4, P2RX7, PA2G4, PAK3, PBX3, PCDH18, PCSK4, PDGFA, PDHB, PDPK1, PEX14, PIF1, PIGG, PKDCC, PKMYT1, PLCL1, PLEKHO2, PMS2, PPM1A, PRKCD, PRKDC, PSMB5, PSMC6, PTGIS, PTPRN, PURB, QRICH2, RAB8B, RASSF5, REST, RPL10A, RPL7A, RPLP0, RPS26, SCN9A, SCX, SEC61A2, SELPLG, SENP2, SESTD1, SGPL1, SHB, SHC1, SIN3A, SIX3, SKAP1, SLC17A6, SLC6A4, SMARCD2, SORL1, SOX3, SP4, SPRY4, SPTBN4, SRC, SRD5A1, SRPRB, SS18L2, ST8SIA2, STARD3NL, STC1, STING1, STX3, STXBP2, SULF2, SV2A, TAF1, THEMIS2, TM9SF4, TMEM176A, TMEM39A, TP53, TP53I13, TRIO, TRPA1, TRPV1, TSC1, TSPO, TTBK1, TTK, VNN1, VPS36, WNK2, ZBTB4, ZMIZ2, ZNF84

Column: mmc5.xlsx-h_all_v2022_1_Hs_symbols-Unnamed_892
Genes (183): ABCC1, ADAM15, ADAMTS20, AFAP1L2, AP1M1, APBB1IP, ARHGAP44, ARHGEF4, ARID4B, ATG5, ATP2A2, ATP6V0E1, ATP7B, ATP8B1, BAG4, BAG5, BAIAP2L1, BATF3, BBS4, BCL10, BCL2, BCL2L2, BCS1L, BECN1, BRCA1, BRSK2, CASR, CCND1, CD14, CD6, CDADC1, CDC20, CDK5RAP2, CHMP3, CLSPN, COL23A1, CYB5R2, DCSTAMP, DENR, DESI2, DNAJC5, DTNBP1, DYNLRB2, EMC2, FOXL2, FZD7, GNG13, GNL3L, H4C15, HACD1, HDAC3, HOMER1, IFT122, IFT20, IL4, INHBE, INPP5K, KBTBD7, KBTBD8, KRIT1, KRTAP17-1, LGALS7B, LIPF, MAP10, MAS1, MCEE, MEAF6, MEIS2, MGMT, MICB, MIP, MIXL1, MRPL17, MRPS15, MSC, MSH2, MTRR, MYOD1, NDEL1, NEUROD6, NF2, NFE2L1, NFIA, NFKBIA, NGFR, NIN, NPM1, OAS2, OR11H4, OR4F15, OR51B2, OXTR, P2RX3, P2RX7, P2RY1, PA2G4, PARP16, PARP9, PCBP1, PCBP4, PDE3A, PFKFB2, PIAS2, PLAA, PLCG2, PNRC2, PRKCE, PRKG1, PRUNE1, PSMB6, PSMD13, PTBP2, PTPA, PTPRN2, PTTG1, RETSAT, RNF125, ROGDI, ROPN1, RPGRIP1, RPL11, RPL37A, RPLP1, RRM2B, RSAD2, SAFB, SCLY, SCN10A, SELP, SEPTIN7, SERPINE1, SKI, SLAMF1, SLC25A39, SLC28A3, SLC35F6, SLC5A5, SLC6A5, SLC71A1, SMAD1, SMARCD3, SOX17, SOX4, SOX9, SPDYE10, SPINK8, SPRED3, SRD5A2, SRRT, STK4, STX4, STXBP3, SYAP1, TBC1D5, THADA, THG1L, TK1, TLR10, TMBIM6, TMEM101, TP53BP1, TREML1, TRIM5, TRIM72, TRPC5, TSC2, TTN, TUBGCP6, UBE2O, UBE2Z, UNC119, USP38, USP9X, VANGL1, VCPIP1, VDR, VNN1, VPS35, VPS53, VSNL1, ZFP14, ZNF764, ZNF90

Column: mmc5.xlsx-h_all_v2022_1_Hs_symbols-Unnamed_893
Genes (180): ABHD1, ACVRL1, AKAP6, ANKRD27, ANKRD49, AP3D1, ARAP3, ARHGAP22, ARHGEF3, ASCL1, ATP5F1B, ATP5ME, ATP6V0C, ATRX, AUP1, BAG2, BMP6, BST1, C5AR1, CAMK2D, CBLN1, CCDC91, CCIN, CD244, CD247, CD36, CD3E, CD80, CDK1, CELA2B, CFI, CITED1, CLDN1, CLSTN2, COX7A2L, CRLF1, CTC1, CYB5R1, DDO, DMAP1, DYNLRB1, EDEM1, EIF2B4, ENAH, ENPP1, FABP9, FOXP3, G0S2, GDF3, GGTLC1, GINS3, GLYR1, GOPC, GPSM3, H4C1, HAVCR2, HES6, HIF3A, HIP1R, IL5, KIF13A, KLF4, KNSTRN, KRTAP22-1, LY6K, MAGOH, MAPK7, MAT1A, MCPH1, MFHAS1, MID1IP1, MIF, MRPL12, MRPS11, MSH3, MUSK, NAB2, NBAS, NCK2, NEUROG3, NFATC3, NFE2L2, NFKBIB, NFRKB, NHLH1, NKD1, NKD2, NME5, NOL3, NR1H4, NR1I2, NR4A3, NRF1, NSF, NSUN3, NUCKS1, OAS3, ODAM, OR4C5, OR4M2, OR7G2, P2RX3, P2RX4, P2RY1, P2RY4, PACC1, PCP4, PDK1, PENK, PEX2, PFKL, PHLDA2, PICALM, PIEZO2, PIWIL1, PKN1, PLA2G10, PLEK, PLPPR1, PPP1CA, PRKAA2, PRKCB, PSMB7, PSMD1, PTPRO, RBM38, RELA, RGS4, RIPK4, RNASEL, RND2, RNF10, ROBO4, RPL12, RPLP2, RTN4R, SCNN1A, SEMG1, SKIL, SLC6A1, SMARCE1, SMIM22, SNX19, SNX25, SOX9, SP1, SPI1, SPRY4, SPX, SREBF1, SRI, STK10, STK26, STX5, SUPT3H, TAF13, TBC1D23, TESC, TIMELESS, TK2, TP53BP2, TRIM56, TRIM8, TRPV2, TSC1, TSPYL2, UPF1, USP2, USP32, USP44, VEGFA, VPS54, WASHC5, WFS1, WNK4, YARS1, ZBTB26, ZNF747, ZNF91, ZRANB1

Column: mmc5.xlsx-h_all_v2022_1_Hs_symbols-Unnamed_894
Genes (181): ACTB, ACTL6B, ANXA8, ASPH, ATAD2B, ATG5, ATP5PF, ATP8B1, AXL, BAP1, BCL10, BCL2L2, BMI1, BMP2, BSG, C5, CA6, CAB39, CALM3, CAMK2D, CAMP, CASP8, CAT, CD38, CD3G, CD40, CD86, CD9, CDC27, CHD3, CHP2, CLEC7A, CLN6, CREBZF, CROCC, CXCL9, CYP4F2, DBF4B, DBNDD2, DIXDC1, DLGAP3, DOCK8, DYNC2H1, EIF2B3, ENPP2, ERAP1, EXOC3L2, FBXO38, FIGNL1, FURIN, GAB2, GALNT11, GID8, H4C4, HAP1, HESX1, HYDIN, IDNK, IFI16, IL20, IL6, KCNE2, KIFC2, KMT2A, KRTAP19-6, LAMP1, LAMTOR1, LDB1, LGALS9C, LMNA, LNX1, LRRC4, LY6E, MACROH2A1, MACROH2A2, MAP4, MAP7, MAPK1, MAPK13, MEOX1, MITF, MKNK1, MRPL12, MRPS12, MRPS9, MSH4, MTG1, MTMR10, MVD, NBN, NDFIP2, NDUFAF2, NFATC4, NFKB1, NFKBIL1, NHLH2, NKD2, NKX3-1, NPAS3, NRL, NTN1, NUMA1, NXN, OAZ1, OR4F6, OR7G3, P2RX4, P2RX5, P2RY2, PAQR5, PARVA, PCSK1, PDGFB, PDK2, PF4, PFKM, PGAM4, PIP4K2B, PIP5K1A, PLA2G3, PLK1, PLXDC1, PPP2R3C, PRKCD, PRKN, PROK1, PRSS22, PRTFDC1, PSMD2, PTH, PTPRS, PTRH2, RC3H2, RET, RNF121, RPL13, RPS6KA5, RRAGD, RSPH1, SCNN1B, SEMG2, SERPINE3, SHARPIN, SHH, SLC6A2, SMARCA5, SMDT1, SNCA, SNX4, SOX10, SOX6, SPDYE8, SPIB, SPINK1, SREBF1, SRF, STX3, SUPT6H, SYBU, TBX22, TEKT1, TERT, TIFA, TKT, TP73, TRIP4, TSPYL5, TULP1, UBAP2L, UBXN1, UEVLD, ULK1, USP38, USP42, USP8, VEGFC, WNK1, WNT3A, WNT5A, ZC3H12A, ZNF317

Column: mmc5.xlsx-h_all_v2022_1_Hs_symbols-Unnamed_895
Genes (181): ABI3, ACO1, ACTB, ACVR1B, AKAP4, AMTN, ASB1, ASCL1, ATCAY, ATP6V1A, AUP1, AURKAIP1, BANK1, BCAR1, BLM, BMP4, BMP7, BPIFB1, BST1, BST2, BTBD2, C2CD5, CA7, CABP1, CAMK2G, CAPZB, CARD11, CCAR1, CCDC136, CCNJ, CD40, CD40LG, CDC25B, CEP295, CFAP46, CHST11, CNOT12, CRPPA, DCLK1, DEFB128, DOK5, EEA1, EIF2B2, ELOVL2, EZR, F11R, F2RL3, FOXH1, FSCN1, FZD3, GINS3, H4C6, HPS4, HRK, HTR3B, IFI27, IL22, IL7, JAM3, KHSRP, KRTAP6-2, LATS1, LPAR2, MAPK3, MAPT, MAT2A, MCU, MCUR1, MED12, MEOX2, MKKS, MLH1, MOV10L1, MPP4, MRPL48, MRPS12, MRPS14, MRPS6, MSH5, MST1R, MTERF3, MUS81, MVK, MYO1C, NAA15, NABP1, NCBP1, NDEL1, NDRG4, NFE2, NGFR, NKX2-2, NPAT, NSUN2, NT5M, NTN1, NUMBL, NUP98, OAZ2, OR4F15, OR52N1, OR7A10, P2RX7, P2RY4, PAFAH1B1, PARN, PDGFC, PEF1, PER3, PFN1, PHB1, PI4K2B, PIGO, PIK3C3, PIP5K1B, PLSCR1, PPP1CC, PRC1, PRKD1, PRRT1, PSMD3, PSRC1, PTGS2, PTPRZ1, RAB14, RAD21, RASAL2, RGS10, RPL18, RPS3, RTN4, RTP4, SBF2, SCNN1D, SDK2, SERPINA5, SERPINF1, SET, SGCB, SLC26A4, SLC39A8, SLC6A3, SLC7A6OS, SLC8A1, SLIT2, SMPD3, SMYD3, SOX11, SPSB2, SQSTM1, SRC, SREBF1, SREBF2, SRPK2, STX4, SUCO, TENT5A, TFRC, TMSB4X, TNFSF18, TPR, TRAM2, TRAPPC2L, TRIM27, TRIP13, TRPM1, TSLP, TSPAN11, TTPA, TXN, USP32, VAPA, VPS11, VSIR, WDR54, WNT7B, YBX1, YWHAG, ZNF529, ZNF77, ZNRF3

Column: mmc5.xlsx-h_all_v2022_1_Hs_symbols-Unnamed_896
Genes (177): ABCB1, ABCC8, ACTB, ACTN4, ACVR1, AJAP1, AKAP5, AKAP6, ALKBH4, ALKBH5, ANTXR1, AP5S1, ASGR1, ASS1, ATG16L2, ATP8A2, AUH, BCAR3, BMP4, BNIP3, BST1, BTRC, C2CD2L, CA8, CAMK2B, CAPN3, CASR, CAV2, CD14, CD34, CD40LG, CD44, CDC34, CDKL3, CEACAM1, CENPK, CIITA, CNOT9, COA5, DLEC1, EIF2B5, EIF4EBP3, EPB41L4B, ESPN, FAAP100, FHDC1, FZD1, FZD4, GPAT3, H2BC12, H4C12, HERPUD1, IFI35, IL33R, IL9, ILRUN, KAT8, KIFC2, KL, LACRT, LAMP1, LORICRIN, LSM7, MAPKAPK2, MARS1, MDH1, MGAT4B, MIEF1, MKKS, MLH1, MME, MRPS23, MRPS5, MSX1, MX1, NAPA, NCK1, NFE2L1, NKX2-2, NKX3-1, NME1, NOD2, NOLC1, NPM1, NR1D1, NSD2, NUP98, OGT, OR5AL1, OTUB1, OTUD7B, OVOL2, P2RY1, P2RY6, PAF1, PALM, PAWR, PBK, PCIF1, PCNP, PDGFRA, PDZK1, PER2, PFN2, PI15, PIAS1, PIK3CB, PIK3R1, PIP4K2B, PLA2G3, PLXNB1, POLR3C, PPARA, PPP1CB, PRKCA, PRKCI, PRLR, PURA, QTRT1, RAB3A, RAD51, RADIL, RANBP17, RBAK, RBM15, RMND1, RNASEH2C, RNASEL, RNF34, ROCK1, RPL19, RPS2, RPS6KB1, SEC14L1, SELENOS, SERPINE1, SET, SFPQ, SGCD, SGPL1, SLC11A1, SLC24A1, SLC35E2B, SLC45A3, SLC6A4, SLC8A3, SLIT2, SMURF1, SOX15, SPDYE6, SPTLC3, SRD5A1, SREBF2, SRGN, SRP9, ST14, STX17, SUSD4, SYT7, TBC1D15, TGFB2, TIFAB, TNFAIP6, TRAT1, TRIM55, TRMT11, TSC1, TTC21B, UBB, USP8, VAMP2, VPS29, WNK4, XBP1, YTHDF2, ZBTB7B, ZNF778
